Paper: PMC8584958
Source: Rummagene, which extracts columns of genes from supplementary tables. Genes are given as human symbols even where the study used another organism, and not in the table's order.

Column: ijms-22-11971.nxml--Enzymes_Involved
Caption: associating with Type I or directing it towards Ub-mediated degradation [69], increasing cellular growth (**Table 1**)  The table summarizes various physiological roles of UPP and the enzymes/proteins involved in a cancer typeEctodermin, TRIM 47FBXW7USP5USP11, USP21UBE2TTRIM 67UBE2CTRIM36TRIM44TRIM16RNF113AMARCH 8GankyrinUbiquitin carboxyl-terminal hydrolase 37Uev1ANedd4USP7USP1Deltex1FAT10USP39TRIM46, TRIM21, TRIM14, and TRIM23TRIM59 and TRIM7USP22 and UBE2TSmurf1NEDD4-1NEDD4UBE3AHRD1USP37TRIM7, TRIM71UBE3C, TRIM59USP22Prickle-1TRIM31TRIM7TRIM32TRIM65UBE2L3CYLDUCHL1E2-EPFMARCH 7Ovarian-tumor proteases deubiquitinase 5UHRF1, UBE2L6USP18USP8TRIM 24TRIM59TRIM3UBA2UBE2Q2 and CDC34UBE2E1Fbxw7Triad1RNF20TRIM62
Genes (33): CYLD, FBXW7, NEDD4, RNF113A, RNF20, SYVN1, TRIM16, TRIM3, TRIM31, TRIM32, TRIM36, TRIM44, TRIM59, TRIM62, TRIM65, TRIM7, UBA2, UBD, UBE2C, UBE2E1, UBE2L3, UBE2S, UBE2T, UBE3A, UCHL1, USP1, USP18, USP22, USP37, USP39, USP5, USP7, USP8
